Gene lists read by software from the paper's tables and supplementary files (Rummagene). Names were converted to human gene symbols, whatever the organism studied; row order is not kept.

Genes (14): CLNK CD2AP NDUFAF6 EPHA1 CLU CR1 ADAM10 INPP5D MS4A6A APH1B PTK2B HLA-DRB1 FERMT2 ADAMTS20
Column: Table_1.DOCX-2-Gene; Table_1.DOCX-4-Gene; Table_1.DOCX-6-Gene
Caption: The results were analyzed using GeneMapper 4.0 (Applied Biosystems). Primer sequences are listed in **Supplementary Table 1**  Click here for additional data file

Paper: PMC7010721
